Gene lists read by software from the paper's tables and supplementary files (Rummagene). Names were converted to human gene symbols, whatever the organism studied; row order is not kept.

Genes (1273): AGA, ERH, TRA2B, RNF181, HMGN3, IFI16, OAZ2, APP, MDH2, LRPAP1, CSK, RNASEH2C, LSM8, SP100, PRMT1, CFLAR, TMEM9B, HIGD2A, RNF7, RPL37A, PRDM5, IER2, HNRNPA1, STAP1, DNAJC3, MT-ND3, MRPL40, TMCO1, SDC1, OCIAD2, CALU, CYCS, DPM2, RPS23, C19orf53, ENO1, XBP1, FXYD5, SCAMP5, TALDO1, NEDD9, UGP2, TUBA4A, RTRAF, RPL24, PRELID1, EIF5, TSTD1, SKP1, RBCK1, NDUFB5, SELENOK, GORASP2, SRSF7, RPS26, COX7A2L, DDT, RASSF6, PSMD4, ZNF207, FAM177A1, IFT20, REXO2, GNG7, ST3GAL6, BCAS2, ALOX5AP, RPL34, TMEM243, CKAP4, UFC1, COPS9, AP2S1, ANAPC5, IFI35, UQCRFS1, RRAS2, RNF11, GPBP1, HSPA5, ZNHIT1, AREG, PARP1, SYNGR2, TXNL1, SRI, RPS28, PSME2, EIF3K, GPR160, ACP5, EDNRB, PMVK, TRMT112, RBMX, HMGB2, LAMTOR2, SAR1B, HEBP2, TMED10, GPRC5D, RANBP1, TMX1, RPL26, LDHA, KDELR1, RPS4X, SRP19, EZR, FNDC3B, TM2D1, LAMTOR4, C11orf58, VKORC1, CD48, CD53, PRDX4, RBX1, SYPL1, RPL7A, NDUFA3, SUB1, SCYL2, TIMM13, EEF2, RAD23A, SYF2, PPP1CA, DERL1, ISCU, POU2AF1, CXXC5, SPATS2, TMEM205, RTN4, ZNF706, MLF2, DNPH1, PTP4A2, TNIP1, MRPL23, ALDOA, GPSM3, AUP1, CCT8, CD74, YWHAQ, PARK7, ALKBH7, EIF3H, PFDN5, EIF3F, COX7C, SUMO3, MT-CO1, SRSF6, NUCLEOLIN, SEC11C, NDUFS3, HS2ST1, ANKRD12, FTL, SPCS1, EEF1G, EGR1, PFN1, EIF3G, ATP5MC3, ELOB, RABGGTB, HES1, PRDX1, PCBP2, MIEN1, PPIB, CLIC1, CCPG1, SUMO2, MEF2C, EIF3I, PGK1, RPL35, CTSS, ATP5MJ, TMEM219, ATP5F1D, BST2, RPS29, RPS27, COXFA4, RPS3A, TCEA1, LSM1, BUD23, B4GALT3, TXN2, FCER2, LAP3, NDUFA1, SAP18, ATP5PB, DNAJA1, BSG, COX8A, TMEM109, IFI6, EIF2S2, ATOX1, NDUFB9, NR4A1, RPL6, FAM133B, TMED5, CBX3, TRA2A, CDV3, KDELR2, RBIS, PCGF5, GRB2, ATF4, AIG1, NFKBIA, ARRDC3, MZB1, RCN2, SNRPF, GLCCI1, TAPBP, UBE2E3, CHP1, B2M, C2orf76, CD63, ADAM10, GABARAPL2, SLC25A6, FBL, ARMC2, SLC25A5, RPS19, TOMM20, TMEM208, POLR2J, SEC62, CIRBP, MPST, NOP10, FLI1, RAP1B, FAABTP, CCT4, MT-ND4L, GTF3A, IFT25, FKBP11, HLA-B, COPZ1, MRPL32, UBL7, IFI27L2, CLNS1A, ATP6V1G1, NDUFA5, RPS20, SURF4, DDX24, PSMA4, DUSP22, AIMP1, JUN, LAMTOR1, VPS51, CRELD2, SH2B2, HDLBP, RPL39, DCTD, RAB1A, NSMCE3, TOMM7, TCF4, RPL15, RPS5, RPL13, PRKCSH, TMBIM4, UBE2G1, ARPC1A, NHP2, NDUFB4, LMAN2, SET, RPS8, RPSA, SELENOP, IRF1, SNRPB2, GSTK1, CHCHD2, HM13, ISG15, MT-CYB, AIP, MICOS13, SLC25A39, CNBP, HNRNPA2B1, RPL23A, SPG21, TERF2IP, TAX1BP1, TPM4, STX5, RPL11, ASAH1, BRK1, UQCRQ, EIF1B, PSMB6, MT-ND1, LY6E, CD27, TIMM10, LMO4, RAC2, ZNF580, MRPL57, SLAMF7, MRPS15, GMFG, HNRNPK, CD38, USO1, CCNI, VAMP8, COX6A1, ANAPC16, RPL22L1, VPREB3, DCPS, SRP72, C1orf122, DBI, VAPA, RAB30, PDCD5, POLR1D, GNG5, UQCR11, IDH2, FAM162A, PCBP1, PSMB5, RPS17, CXCR4, ACTR3, SPINT2, ACTB, TRAPPC3, PPDPF, MEI1, TMEM123, FUNDC2, CHMP2A, HAX1, SELENOS, NDUFC2, PPP1R15A, RACK1, MARCHF6, TMEM167A, RSRC2, HINT1, NPC2, UBE2L6, MCTS1, SRGN, SRPRA, SEM1, METTL26, ERGIC3, RPS7, PSMD8, SARAF, CD164, ETFA, TAF7, CISD2, PPP1CC, TMEM50B, WDR83OS, IFI27, MRPS18B, RPS21, HSPD1, NDUFAB1, GADD45GIP1, ARL6IP4, RPLP1, MFF, DHRS7, HLA-A, SHISA2, TOMM22, JUNB, CIAO2A, BMI1, PRKD3, EIF5B, NDUFA2, OTUD1, TECR, MCRIP2, SLC25A3, SSR2, FDX1, IRF7, COX6B1, HIKESHI, IFNGR1, RBM39, SSR4, CHMP5, SNRPE, RPL21, IFRD1, HLA-DOB, CALM2, RPS3, C12orf57, COMMD6, RSL24D1, SEC14L1, EAPP, CITED2, COPS6, SPPL2A, NCOA3, GLRX, EIF3D, CCDC90B, SELENOM, PSMA3, NFKBIZ, MYL6, BAG1, RSL1D1, NPM1, KLF6, RPL10A, FOSB, ATP5F1B, CAP1, MZT2B, SIVA1, MT-ND5, GYPC, PNISR, GNL3, TMT1A, CD59, DENND6B, FKBP1A, SMIM20, PSMB1, ARHGDIA, NICOL1, SF3B6, TXNIP, FCGRT, SELENOF, UBE2D3, PPP4C, CHMP4B, CALR, TMEM14B, ATP5MG, PLAC8, RPL37, FBP1, ITM2C, MRPL34, TZMP1, DDX18, BTLA, DNAJB11, RPS19BP1, FKBP2, PQBP1, SLC38A10, PCMTD1, MMADHC, COBLL1, CDC37, NENF, POLD4, BCAP31, OAS1, H3-3B, EMC6, LAPTM5, CPNE5, PSMA7, RPL36AL, UBXN4, H4C3, S100A6, RAN, KGD4, ANP32A, UBALD2, YWHAB, TRAM1, HMGB1, H2BC5, NDUFV1, ALG3, PLAAT3, HNRNPA1L3, RCN1, POLR2L, CASP4, IMP3, RBM3, HNRNPD, MT-CO3, NAA10, SPCS2, BBLN, IL16, SVIP, FCRL5, RPL27, SMPD1, PLP2, FUS, MDM2, HSP90AA1, MS4A1, SRSF3, RNASET2, CLTB, CUTA, TIFA, UBXN1, ARL1, HNRNPA0, NME3, IFITM1, ZFAND6, TNFRSF14, VPS37B, TPI1, TMEM165, LYPD6B, DCXR, CLK3, CCDC85B, RHOB, SNX3, ARPC2, SAT1, SEPTIN10, PSMB8, ANKRD37, ZBTB20, UBE2J1, RAB2A, GOLM2, WIPI1, RABAC1, STT3B, AKAP19, HSPA8, TXNL4A, IFNAR2, TAF1D, PPP2CA, TMSB4X, RNH1, COX7B, SH3BGRL3, ICAM2, COX6C, TMED9, ATP5PO, SKIL, LMF1, EIF3L, POLR2K, NGLY1, MLLT3, FAM3C, RPS15A, EEF1D, KRT18, RAB5IF, PET100, PPHLN1, CYTIP, NIPA2, PABPC4, LSM5, CCDC57, HNRNPDL, DNAJC1, COA4, MRPS33, N4BP2L2, TBCA, MRPL33, RPS25, HINT2, SQOR, HNRNPF, PTRHD1, TMA7, SF3B5, GHITM, MT-ATP6, ANXA2, RPS11, NACA, HNRNPH3, HLA-C, RBBP4, TMED2, ORMDL1, HNRNPM, RPL36, LY96, EWSR1, ATP6V0E1, ATP5MK, MRPL20, IGF1, LSP1, TMEM50A, TSR3, ZNRD2, DDX6, SUPT4H1, AP2M1, TFG, PPP1R2, MAPK1IP1L, VOPP1, TMEM259, CFL1, HNRNPH1, CSDE1, LSM3, HSP90B1, NDUFA11, PPA1, SON, CYBC1, PLPP5, SEC11A, BTG2, DNAJC15, SLC39A8, DARS1, RPL14, MORF4L2, CHMP4A, DERL2, CD47, PPIA, MIF, CREB3L2, BANF1, SELENOT, NR4A2, TXNDC5, SEC61B, NDUFS8, MRPS34, DDOST, POMP, PDCD4, COPE, EIF4B, IER3IP1, ITM2B, GAS6, CYBA, NDUFA13, COX17, PGAM1, ARID5B, SEPTIN7, SYVN1, H2AZ1, DERL3, BCL2, VAMP2, MYEOV, RPL18, PAIP2, DNAAF1, KMT2E, ERLEC1, ELOF1, ATP5PD, PSMA2, LIMD2, MPG, FRZB, SDF4, ZBP1, NDUFB1, HSP90AB1, BNIP2, CLTA, CDK2AP2, GALK2, C1QBP, GAPDH, CLK1, RPLP2, MANF, MTDH, ERN1, DNAJC4, MLEC, SQSTM1, POLR2I, MICOS10, HMGN2, SCAND1, NAA20, SERPINB6, SOD1, EIF2S3, RHOA, SRSF9, PDIA4, FKBP8, RHEB, LMBRD1, RGS1, GTF2A2, NANS, PPP3CA, LSM10, IGBP1, FOXO3, OCIAD1, TOR3A, CNIH1, ADRM1, NDUFS6, YWHAZ, TMSB10, RPS18, TMEM179B, LAMTOR5, PSMD13, UFM1, APRT, PKM, ROMO1, PRCP, PYCR1, ATP6V0B, CSNK2B, CD37, PDCD6, ERGIC2, GADD45B, MT-ND4, SRRM2, ELL2, RPL32, OS9, ARGLU1, VAMP5, NDUFS5, HSPE1, OAZ1, GDI2, SRSF8, SSR1, RNF167, TRABD, ARHGDIB, QPCT, ANTKMT, NSD3, ATP5F1E, MRPL54, DNAJB1, HEXA, NDFIP1, DPP7, DTWD1, PDXK, RPS15, SERF2, TLE5, NDUFB6, HNRNPU, PSMB9, ELF1, LTAP1, HLA-DMA, CD79B, PNRC1, SDF2L1, RBM8A, RPN2, NME1, ODC1, PIGP, LMAN1, TOMM5, ID2, HERPUD1, AKR1A1, CCDC88C, RPL30, SMIM19, UQCRH, EIF1, NDUFB2, MYDGF, CMPK1, UBA52, MTIF3, EIF4E, CHD2, CD44, CD79A, RPS2, NUDT22, NDUFA12, PPM1K, MYL12A, UBE2E1, CYC1, FOS, COMMD3, TMX2, CCNC, H1-2, UBC, H3-3A, NEU1, EIF1AX, HSPA1B, TMEM256, H2AC6, AP3S1, PEBP1, COX7A2, CCNDBP1, FCRLA, MYL6B, AURKAIP1, UBB, NAP1L4, ANAPC11, BASP1, TXN, ADI1, SCAPER, DDX17, TSC22D3, PSAP, TSPO, RPL19, CTSD, YPEL5, CTSZ, UQCRB, ILF2, RPL35A, RPL36A, SBDS, PGRMC2, ICAM3, ARL5A, SRSF2, ZFP36, HNRNPC, MAT2B, CDC42SE2, ATG3, TAGAP, EIF3E, METTL9, ATP5MF, COX5A, SSU72, CALM3, TMEM147, UQCR10, DAD1, UBE2B, CEBPB, RPL3, NEDD8, THOC7, RPS13, TMEM258, EIF5A, RPL27A, DPM3, FGFR1OP2, SCP2, SF1, H1-10, REEP5, RPL13A, ARPC1B, EID1, UBE2I, PTP4A1, GPX4, CYSLTR1, FAM174C, RER1, TUBA1B, MRPS21, MT-CO2, SMARCB1, NCKAP1, TXNDC15, DYNLRB1, RGS2, WBP2, LAMP2, NDUFS7, RPLP0, ARL2, DUSP1, KRTCAP2, EDF1, SLC3A2, ATG5, ACAT1, CORO1A, DGUOK, PDIA3, VCP, LAPTM4A, SLC39A7, VDAC2, MYC, MDH1, MT-ND2, YIPF3, RPL4, EMC4, OSTC, CD200, NOP58, RWDD1, FTH1, NOP53, LSM4, OST4, SRSF5, SURF1, ACP1, SPCS3, RTN3, RPS16, RPN1, TMBIM6, JUND, ST13, NUCB2, PPA2, DNASE2, SDHD, VDAC1, SNRPG, FAAP20, PPCDC, GNAS, RASGRP3, IRF2, HSPB1, TENT5C, SUMO1, RPL9, RPS9, SLC35B1, RNGTT, DNAJC7, BUD31, PTMA, SNRPN, ATP5F1C, YWHAE, LSM7, KRT10, TYMP, SMARCA2, ANP32B, GADD45A, STRAP, RALY, ATP5ME, RHOH, PREB, SERP1, ATP6V1F, PTGES3, LDHB, YIF1A, PSMB3, RPL38, ARF6, BIRC3, EIF4A2, HNRNPA3, UBE2D2, DYNLL1, SFPQ, CDK5RAP3, SMDT1, MCL1, SEL1L3, RPS6KB2, ELOC, TSG101, RPL10, TMED3, SRM, ACTG1, UXT, HMGN1, ATP5PF, NDUFB8, PELI1, UNC93B1, HSD17B11, HCLS1, EAF2, RPS12, RPL8, PCNP, ARPC4, SH3BGRL, SFT2D1, NDUFC1, KLF13, EEF1B2, YBEY, H2AC8, LYPLAL1, SERBP1, BTG1, EIF3A, PSMC3, CAPZA2, COPS2, PRDX5, IFNAR1, ATP5MC1, RPL18A, NME4, ANKRD28, SRP14, PLD3, LITAF, SH3GLB1, ENSA, MGAT1, BRI3, MRPL41, MRPL12, UBE2L3, STOML2, EIF4G2, SNRPC, PSMA1, TPT1, CSTB, SDHC, PHPT1, GUK1, POLR2F, HSBP1, SUMF2, GSTP1, RPL23, DUT, SRPRB, PMAIP1, PDIA6, PDE4B, CALM1, ATP5F1A, ECH1, CCL3, SSR3, PSMB7, TNFRSF17, EIF2A, RPS10, B3GAT3, RAB7A, MZT2A, RPS14, NDUFA6, CLPTM1, XRCC6, PRDM1, PRDX2, PSME1, CLPTM1L, WTAP, FBXW7, RPS6, AIM2, IER5, ARF1, YBX1, FAU, RPL5, CDC42, NCF1, TMEM14C, NDUFB10, ANXA5, FIS1, RPL7, RPL28, DUSP5, SMIM26, NAP1L1, NDUFB7, RPL17, AKAP9, GRN, CNPY2, SLTM, NDUFA7, IMPDH2, SEC61G, TMED4, CFAP68, ERP29, JTB, DNAJB9, BTF3, EEF1A1, PTPN6, PIM2, RPS24, RPL31, MORF4L1, CCDC32, FCGR2B, SND1, VPS29, TMEM230, SNRPD2, ARPC3, CANX, SSBP1, UCP2, ITGB7, ENY2, TPD52, TMEM126A, SLIRP, CHST12, EMC7, RPL22, TM9SF2, PTPMT1, CHCHD10, ZCRB1, REX1BD, EIF3M, ZFP36L2, UAP1, EMC10, EIF3J, STUB1, MRPS18C, PFDN2, PNOC, ZFAND1, CHID1, HNRNPR, ECHS1, RPL12, DDX5, SF3B2, SRRM1, ARPC5L, TMA16, UBL5, PPP2R5C, SCAMP2, ZBTB38, ARFIP2, RPS27A, GLO1, CD40, IFITM2, CERCAM, MYL12B, IL2RG, MT-ND6, TRIB1, NDUFB11, PABPC1, NDUFAF8, EPHX2, B4GALT7, HLA-E, COX5B, MRPL51, SEC31A, TUFM, ALG5, PYURF, SEC61A1, NDUFV2, ISG20, SELENOH, CIB1, ATP5MC2, SCARB2, RAB11A, VPS28, SRP9, SNRPB, C15orf61, MRPL52, ARL6IP5, RPL41, P4HB, NDUFB3, TMEM59, TXNDC11, ARF4, YPEL3, COX4I1, ARLN, ABCB9, PLAAT4, RPS27L, ETFRF1, COX14, CCNL1, SNU13, TRIR, MESD, KLF2, ATP5IF1, PRDX6, DRAP1, MRPS31, ATRAID, RPL29, PIGT, PRR13, EVI2B, PERP, TMEM156, CAPZA1, SNRPD1, WDR74, PAPOLA
Column: BLOOD_BLD-2023-019758-mmc2.xlsx-RRMM7-Unnamed_0
Caption: Supplemental Table 6

Genes (1345): CD79A, TXNDC12, PTP4A1, DCXR, SLC44A1, TSPYL1, TMEM208, NDUFS7, OGA, ARID4B, DYNLL1, RPL26, IL2RG, ATP5PF, RTRAF, PGK1, CD53, TRAM1, LTAP1, RPL35A, CDC42, FCRLA, ATP6V1G1, HNRNPM, SND1, KDELR2, COPZ1, RPS29, PHLDA1, TMEM123, TM7SF2, MYL12A, PSMD7, SNRPF, FOXN3, RBM3, KDELR1, BCLAF1, EIF1AX, UBC, STRAP, HNRNPH1, PIN1, ABCB9, YWHAZ, TMED10, ARPC3, ANXA5, MYADM, SRRM2, SDC1, RPS11, RBM17, SDF2L1, RPL35, EVI2B, MRPL55, SUB1, PCDH9, PNISR, RBBP4, MZT2A, NDUFB5, PRDM1, PDIA6, MDK, LSM1, UBXN4, PET100, RGS1, GADD45GIP1, SMIM19, COX8A, TALDO1, RSL1D1, CSNK2B, RPL41, SYF2, FBL, EMC4, BSG, NDUFA5, CSDE1, ID2, PSME1, MGAT1, NDUFA2, NDUFS2, RHOA, EEF1D, SEC61G, LAPTM5, GPR160, MDM4, MT-CO2, NDUFA12, SAP18, RPS12, SPCS1, ATOX1, ZNF207, RPS27L, CRABP1, SRSF5, RBM39, MRPL52, OCIAD1, OCIAD2, MT-ND1, TERF2IP, SMC3, BAG1, SRSF9, HLA-DOB, RPS21, HSD17B10, CCDC88A, BST2, FIS1, ZBTB38, BHLHE41, PSENEN, ARF4, NHP2, STUB1, TLE1, GNB2, ERGIC3, COPB2, BMI1, ILF2, SELENOH, DDX46, ANTKMT, SRSF3, H1-2, RACK1, AP3D1, HPCAL1, TUBA1B, PTGES3, PPA1, SEC11A, FKBP1A, ARF6, TMEM59, PTMA, GET3, SNRPN, APH1A, ATP5PB, UQCC2, ITM2C, MYH7B, MT-CO3, TCEA1, MAGEA1, GLG1, BABAM1, RAB2A, PTPN2, DDT, PPM1K, RPL27A, IDH2, ATP6V1E1, AIM2, EIF4B, SSR1, SOD1, ALOX5AP, RHEB, UQCRQ, CHCHD10, ECI1, EEF1A1, VDAC1, CCND1, DDIT3, CIAO2B, NPC2, UQCRC2, CDV3, ECHS1, RNF181, DDX6, ST6GAL1, ACADM, MPC2, WIPI1, UQCRH, RPS18, IFI6, STX5, ATP5PD, DDOST, GNG7, UBL7, GABARAPL2, NAA38, SF3B5, VKORC1, COX4I1, RSL24D1, COPE, FKBP11, CTSZ, EIF3D, ARLN, DBI, HSPB1, LEPROT, DNAJC3, RPL36, RPL34, ERGIC2, MZB1, MT-CYB, HNRNPU, RPL6, CHST12, MCL1, HSPA9, RCN2, BTG1, METTL5, NOP53, SRP54, ICAM4, UQCRB, FTL, NDUFAB1, LEFTY2, PRKD3, YPEL5, PSMA2, EIF3E, LRPAP1, DPP7, RPL12, PSIP1, UNC93B1, H3-3B, COA4, EI24, ELAVL1, VOPP1, PSMA4, TMED2, ERH, PPP1CA, UBE2D3, TRAPPC3, ARL6IP4, PITRM1, ARPC5L, COX7A2L, SYVN1, VPS37B, DNAJC4, C19orf53, COX5B, NANS, ICAM2, ARHGAP10, SNRPB, HLA-DMA, RPS23, SLC25A5, STARD7, MORF4L1, RPS13, SRP14, IRF2BP2, ETFB, CCDC85B, TMEM167A, RPL37A, KARS1, TLE5, CNPY2, LSM2, BCL11A, HSP90B1, TMSB10, TMEM14B, CAPZA2, CD46, NUCB1, NUDC, RPL7A, CETN2, ODC1, COMMD6, PA2G4, TXN, TMED9, MRPS18C, ZFP36L2, EID1, MT-ND2, GDI1, SFPQ, TMA7, POU2AF1, RPLP2, FAM162A, IQGAP1, PSMC4, MT-ND4, LGALS3BP, BBLN, IDS, PRKAR1A, HSP90AB1, NACA, EIF3A, RPL4, RNF7, ISG15, AKAP9, TRAPPC1, RPL39, F8A1, RPS15A, MCTS1, DPY30, TCF25, FAM133A, MT-ATP6, ATF4, WASHC1, COX20, RNF11, SNRPD2, PDLIM1, GLCCI1, ZBTB20, PLD4, GNAS, ILF3, NEBL, EIF2A, HAGH, CHMP4A, DERL1, RAN, NFKBIA, ARPC1A, ANP32A, BTF3, GGH, TOMM20, HMGN1, COPS9, UBE2J1, LMAN1, ARL1, COXFA4, LRRC59, RPS3A, BASP1, NDUFB8, SEC62, ATP5F1A, LRRC4C, ACTR3, ARHGEF2, P4HB, PHACTR1, NDUFB11, PRDX4, ORMDL2, RRBP1, SEMA4A, MT-ND3, ATP5PO, ANAPC11, CIRBP, THOC7, RAB11B, VAPA, EIF1B, ALOX5, ATXN10, STK17B, RAB7A, RPS19, PPIA, NEDD8, YIPF3, NDUFS3, PPDPF, EIF4E, ASAH1, NOP10, YBX1, EIF4G2, NDUFS6, RGCC, RPS3, FJX1, CAPZB, SNRPD1, SRSF11, SF3B1, HM13, MFF, NFE2L2, SNX3, RNGTT, RPS5, BRI3, SERBP1, GNPTAB, TMEM258, HCLS1, APLP2, LSP1, SFT2D1, TAF7, NDUFB10, CFL2, KANSL1, TRAPPC6A, UBB, ATP5MC2, PFDN2, BUD23, OSTC, ELOC, CDKN1B, ACO2, ERP44, ZNF706, PRNP, MAF1, HERPUD1, TPI1, SRM, UBALD2, EIF5, IRF3, PLAC8, OST4, LDHB, STT3A, TSLIG1, MRPL57, SEM1, NDUFA13, PSMB1, MARCKS, MRPL3, RNPS1, JTB, CCNC, STT3B, NAA10, TAX1BP1, PRRC2C, SOX2, SSR3, PDIA4, SEPTIN7, CARMIL1, UQCR10, CCNI, TRIB1, TBCB, HIGD2A, MOB1A, REXO2, CHID1, PSMB4, NAA20, ATP6V0E1, RGS13, STOML2, LSAMP, SUPT4H1, CPNE5, CWC15, GTF2A2, SRSF6, CCNL1, COPS6, BRK1, RAB1A, SRP72, MAP1LC3B, TMED3, CCM2, LSM4, RAD23A, SCARB2, TMED4, MAGOH, CPQ, ANP32B, ATP5MF, PDCD6, TMX2, U2SURP, SH3BGRL, PSMB3, MAGED2, GNG5, RPL3, EVL, PRELID1, COMMD3, LAMTOR1, RAB5IF, METAP2, ATP5MK, C1orf122, UBE2L3, RBMX, VPREB3, ATF6B, UFD1, RDX, SEC22B, PSMD8, EMC7, ZRANB2, SLC25A39, CCT3, WASF2, ALG8, NDUFS8, ALDH2, MX1, GAPDH, DEGS1, RPL8, BBX, PPP3CA, PPIB, RAC1, RER1, ST13, PGAM1, RPS26, RPS25, YPEL3, FDX1, MOB4, H3-3A, MORF4L2, HDAC1, PRKCB, BANK1, HNRNPF, CSTB, LGALS1, TRAPPC2L, HSPD1, ETV5, IRAG2, RPL17, TMEM179B, PLP2, ENO1, TNFAIP8, KTN1, PYURF, XRCC5, DNAJB6, SEC61A1, LSM7, HYOU1, IK, IFT57, NME4, RNH1, H4C3, JUNB, PSMC5, PTP4A2, CCDC124, PDAP1, PPP1R15A, FXYD5, KMT2E, DUSP1, RPS6, SSU72, SNRPC, CFLAR, REEP5, SSBP1, RANBP1, PDXK, EIF3G, POLR2E, NSMCE1, UBE2D2, NDUFB4, GSTP1, DNAJB11, SPCS3, LAPTM4A, RPSA, RPL10, MYL6, HMCES, TBCC, MARCHF6, SNRPB2, RBIS, ARMCX3, PSMD2, ATP5MC3, CALM3, MTDH, DUT, TENT5C, RPN2, TMEM230, PSMA3, SF3B2, INSR, VIM, QPCT, HSBP1, PPP1CB, HSD17B8, TXNL4A, PDCD4, C11orf58, SLC38A10, NDUFA6, YIPF2, EIF3F, MRPL54, MRPS14, POLR2F, TUBB, UBA5, SPRY1, HDDC2, MRPS33, PRR13, CHMP5, SF1, VDAC2, ZNF428, CHPF, SNRNP70, IFITM1, PLD3, ICAM3, CNOT7, TXNIP, EAF2, PPP1R2, SF3B4, TMEM50A, CDK5RAP3, SNRPG, CCT8, COX6C, NDUFB1, UQCRFS1, HAX1, SDHC, H2AC6, ANXA7, FAM50A, EIF3K, PSAP, TAPBPL, TMEM147, RPS14, EEF2, MRPL47, COX7C, CYBA, SDF4, TOP1, ALDOA, RPS27, IGLL5, PARK7, MYDGF, GPX4, EIF2S2, PAIP2, TMEM9B, PPA2, PSMB10, EGR1, PNN, UBE2B, MLEC, USF2, GYPC, SNRPE, CALR, ARPC5, LMO3, HEXB, POMP, LITAF, LY96, SLC35B1, COA3, RPL37, TECR, TPD52, IER3IP1, NME1, IER2, B2M, HINT2, RBM8A, PKM, RABAC1, EDEM2, EIF5B, EMD, MDH1, HNRNPUL1, SERP1, CYTIP, PRDX6, C2orf76, CTNNB1, SLIRP, NDUFB7, TOMM7, FAAP20, NDUFV2, FKBP3, MRPL24, ADM, TMEM259, MT-ND4L, CAPZA1, UBL5, IFI16, NDUFB9, GORASP2, CCNDBP1, SERF2, DHPS, RPL22, ZCRB1, TBCA, SRP19, CHCHD2, SCAMP5, RPL30, SRSF7, NOL7, PNRC1, RPS17, CFL1, MRPL33, SELENOK, RPL32, NDUFA8, PSMB2, EPRS1, SSR4, MDH2, EIF3I, MRPL20, NDUFC2, NDUFAF8, TIMP1, ADRM1, METTL26, FOS, SKP1, SF3B6, NDFIP1, DCTN3, CANX, PDIA3, HLA-C, SELENOP, TCF3, H1-10, NDUFC1, BTG2, YWHAE, CLPTM1L, LSM5, DAAM1, NAP1L1, H2AZ1, POLR2J, CXCR4, ENSA, USE1, HNRNPK, RBM25, CD9, PSMB6, RPS24, DAD1, CCT7, COX6A1, RPL7, CCT4, COPG1, DNAJC19, PSMC3, ACTG1, ECH1, MRPL51, KLHDC2, TIMM13, COX6B1, TMX4, YWHAB, COX7B, MBD4, RPL18A, ATRAID, MRPS34, BRD2, PAIP2B, ACTB, ATF6, PMF1, MARCKSL1, HIPK2, MTHFD2, CRELD2, DAZAP1, ATRX, SPAG4, ARHGAP4, APRT, HEBP2, PPP1CC, OS9, ATP5F1E, PFN1, FUNDC2, GUSB, UBE2H, TLE4, ATP5MJ, NUCKS1, CD74, LY6E, RPLP1, TRA2B, TPM4, ZFAND5, ARPC2, RPN1, CACYBP, MRPL41, ISCU, RPL38, CTSS, VPS29, SBDS, TMBIM4, SAMD11, THRAP3, ATP5ME, EAPP, COX17, PSMA1, CKAP4, TMEM205, PDIA2, LAMP2, COX5A, SPATS2, HEPACAM2, SCP2, SURF1, TMEM52B, NUCB2, NR1H2, AURKAIP1, ZNHIT1, PCNP, ATP5MC1, HLA-B, SEC11C, LSR, MRPL23, FAABTP, TRIR, EEF1B2, ISG20, NDUFA3, TSC22D3, QTRT1, HSD17B11, SMC4, DDRGK1, ARL6IP5, CLK1, PTPMT1, VCP, DAZAP2, RNF187, GDI2, COX7A2, MYL6B, RWDD1, SELENOS, PIGP, MRPS7, SPINT2, CD27, ANAPC16, TMEM256, SORT1, CNBP, ATM, RNF13, HMGN2, HNRNPA1, ATP6AP1, POLR2L, NENF, CYBC1, PIN4, ATP5F1B, ARRDC3, CD79B, RPS28, B4GALT3, RGS2, MIEN1, RPL15, TSPAN6, H2BC21, SUMO1, SLC3A2, FAM3C, PAXX, ATP5MG, POLR2I, SYPL1, CNIH1, ACP1, SEL1L3, PABPC1, SEC14L1, ANKRD12, TBL1XR1, TBXAS1, HNRNPR, PAPOLA, GPAA1, TNFSF4, RSRC2, PYCR2, RPS4X, JUND, TMBIM6, HEXA, SUSD3, GLUL, PRDX5, FOSB, KCNN3, SCAND1, EIF3L, NDUFB6, RPL23, DDX18, RPL19, FAM174C, TXNL1, HNRNPA2B1, FBXW7, MESD, TOMM22, STXBP2, RPL11, UFC1, SRGN, FUS, KRTCAP2, STRBP, SMDT1, GRINA, FKBP2, DPM3, HSPA8, ERLEC1, TFG, CKLF, SLC25A6, HSP90AA1, HINT1, CUTA, EIF4H, TNFRSF13C, HLA-E, KRT10, RBX1, CTSC, NPM1, DDX24, SMIM7, RPS19BP1, TMEM14A, WDR83OS, FKBP8, PIGT, DNAJB9, NDUFV3, UAP1, HSPE1, LSM8, SIGIRR, LAGE3, DNAJC8, ADIPOR1, CNR1, CERS2, ITM2B, EMC3, TRMT112, SPCS2, HMGB1, IDH3G, HLA-DRA, HNRNPDL, ELOF1, IFI27L2, CD2BP2, GSTK1, FAM3A, MGST1, RPS2, CDK2AP2, PFDN5, PMVK, DHRS7, PPCS, ZNF791, RPS15, HDLBP, FAU, DUSP22, ATP5F1D, RPS7, DDX5, FCRL2, NDUFB3, EIF1, EIF3H, SARAF, FRZB, OAZ1, MANF, RPL9, PNOC, HSD17B12, CSNK1A1, FDPS, HOMER3, LDHA, PPIG, ALG5, HIKESHI, SMIM26, RPL31, RTF2, ITFG1, PHB1, NAXE, MSI2, TPR, EMC10, SLTM, TMEM219, EIF4A2, NDUFA7, LSM10, PSMB7, HLA-A, NUCLEOLIN, SUMO2, PMAIP1, OAS1, RPL21, MRPS21, IFNAR2, CD59, PCSK7, TNRC6B, GHITM, GPBP1, SRP9, TMSB4X, SEC63, JUN, RNASEH2C, RPL13A, BCAP31, EMP3, LAMTOR5, SNF8, TMEM14C, PSMC1, LAMTOR2, MEF2C, UXT, HMGB2, PRDX1, ELF1, ADA, RPL18, ANAPC5, RPL13, CLTA, PSMD4, ADI1, YWHAQ, LUC7L3, SUMF2, MT-CO1, TRA2A, ARHGDIB, VPS28, XBP1, EPC1, ARF1, RPS9, CD47, SDHD, VAMP2, PSMA7, DDX17, TSPAN13, TUFM, RPL5, FTH1, ATP6V1F, MICOS13, SRPRB, AP2M1, AIG1, HNRNPD, SNU13, PSME2, BANF1, LSM3, KLF6, DGUOK, NICOL1, HSPA5, TXNDC11, NDUFA11, PTPN6, PARP1, ELOB, RPL28, ARHGDIA, PLCG2, MICOS10, ENY2, ROMO1, SH2B2, DPM2, SET, TAPBP, SQSTM1, TPT1, CALM1, HLA-DMB, RPL14, RPL23A, UCP2, RPL36A, GUK1, HMGN3, WTAP, GABARAPL1, XRCC6, CTSD, AZGP1, METTL9, CDC37, EZR, ATP5F1C, FCGRT, MAP2K2, MRPL34, POLR2K, C12orf57, AUP1, RPLP0, SDHB, CD48, DEPTOR, PEBP1, TSTD1, NDUFA1, NME3, ADAR, ATP5IF1, SAR1B, SRSF10, PRMT1, DNPH1, LMO4, NCF1, SUMO3, CST3, CALM2, SYNE2, SRSF2, MZT2B, ZCCHC7, CLIC1, SEPTIN9, SEC61B, TOR3A, YIPF4, CARHSP1, MGST3, ZC3H15, TIMM10, ALKBH7, RPL29, RPS10, SELENOT, MRPL18, CAMTA1, TMEM243, UBE2I, C12orf75, CITED2, CYC1, IFI27, SIVA1, RPS16, RPS8, H2AZ2, RPL22L1, CD37, PRKCSH, CADM1, ORMDL1, HNRNPA0, RPS27A, ABHD3, LRP10, NDUFB2, SVIP, KLF13, TMT1A, TMCO1, RPL27, PLPP5, TM2D1, SELENOM, SRPRA, BUB3, RALY, DERL3, ZFAND6, TTC14, SURF4, CD38, FCRL5, MT-ND6, RBBP6, UBA52, GLO1, SSR2, SRRM1, CD63, UBE2E3, SRI, EWSR1, RASSF6, RPL24, CHMP2A, CYCS, TGFBR3L, ARSA, TMEM160, PCBP2, TNFRSF17, NOP56, MRPL40, REX1BD, RAP1B, PHPT1, CCPG1, PDCD5, DUSP5, SLC25A3, LAMTOR4, MYL12B, SELENOF, DRAP1, SIL1, MIF, DYNLRB1, SON, MT-ND5, RPS20, CLINT1, WIPF1, HNRNPA3, PTK2B, CISD2, NDUFS5, ERP29, BNIP2, RPL36AL, ATP6V0B, EDF1, RPL10A, EIF3M, ARGLU1, TMEM106C, RAB10, SMARCB1, PCBP1, FOXO3, AIMP1, VBP1, SP100, LMAN2, PRDX2, GTF2H5, PTPN7, SH3BGRL3, CD164, CAP1, STMN1, MMADHC, UQCR11, RNASET2, HNRNPC
Column: BLOOD_BLD-2023-019758-mmc2.xlsx-RRMM9-Unnamed_0
Caption: Supplemental Table 6

Genes (1124): RAB7A, EHD1, LSM7, SNX3, RPL36A, ATP5F1D, SRPRA, LAMTOR5, ADI1, PHPT1, MRPS7, TXNDC11, CD53, RABAC1, CKAP4, RPL13, ATP5ME, TRAM1, ATP5MF, SF3B6, SAT2, CLK1, ANAPC16, HNRNPC, PSMC3, NEU1, EIF5A, CCPG1, SFPQ, ATP6V0E1, ITM2B, STUB1, VDAC2, LSP1, P4HB, PPP1CB, ZFP36, MYADM, SEC61G, ISCU, FTL, UBE2D3, PPIA, MRPL41, ALG13, CHID1, H2AZ2, SYNGR2, SF3B1, NR1H2, RGS1, MRPS21, UBA52, GPR160, EEF1B2, TOMM7, ANAPC11, SDF2L1, NDUFS5, RPL7, OST4, CCT4, PMAIP1, VAMP8, IER2, RPL3, SMARCB1, IGLL5, CYBA, B2M, RPL23, PABPC4, LGMN, NEDD8, COPS9, H1-10, CPEB4, H2AC8, RAC2, FUNDC2, RPL10, POMP, PSMD4, FCRL5, PTGES3, PDLIM1, MDH1, HLA-DMA, TRAPPC1, RPL6, SVIP, RPL14, POLR2K, PTP4A2, MLEC, RB1, GNL3, ATP2B1, LMO4, LSM4, DERL2, COXFA4, HIGD2A, SEC11A, H4C3, PGK1, TMEM123, COMMD6, EIF3H, PSME2, SSR2, PET100, PHLDA1, SERBP1, SMIM26, DST, FAM133B, GRN, ENO1, RNF7, MT-ATP6, ZNHIT1, RPS9, PCBP1, ZBTB20, RAP1B, ATP6V0B, GUK1, DUSP5, ICAM3, PSAP, ARPC3, KMT2E, RACK1, RBBP6, RPL35A, RTRAF, EPRS1, CDV3, CNDP2, EMD, HLA-C, EIF4A2, C16orf54, NHP2, CCT8, NCBP2, APRT, RPS3, PSMB6, EDF1, CXCR4, ATP5MG, CHCHD2, ISG15, TNRC6B, EIF3A, AP2M1, CD48, CFLAR, NME1, GRB2, MDM4, SEC61B, PLAC8, LAMTOR4, CD27, SAR1A, IMPDH2, RPL18, ILF2, TENT5C, S100A6, GADD45GIP1, NOL7, DAZAP2, PEBP1, RPS2, MRPL20, SSR4, YPEL5, RPS23, RPS13, PRDX5, RALY, RPL34, SMIM7, MRPL23, SSR1, SEM1, HNRNPDL, NOP56, MT-CO2, HLA-DOB, RNGTT, SRPRB, SMDT1, RPL39, NDUFA5, FAU, ERP44, SELENOP, ELF1, EAF2, CCN2, CCM2, VPS28, ABCB9, RBBP4, RPL17, CD320, CDK5RAP3, NDUFA6, NOP58, CCL3L1, MRPL1, CTSZ, RGS2, HSPA5, TXN, CCL3, H3-3B, RNH1, ERGIC3, SYVN1, CPNE5, RPL36AL, NDUFB1, CSGALNACT1, BTG1, PSMA7, CLIC1, HNRNPA3, RAD23A, UBL5, FKBP1A, ADIPOR1, RPS20, PYCR2, TM9SF2, SRSF6, RPS7, DNAJB1, HINT1, IL16, UBALD2, ITM2C, SRSF11, EIF3L, EIF1AY, PDCD4, PERP, ARF4, FKBP11, DNAJC15, NUCKS1, YPEL3, SLC25A6, SRSF2, MARCKS, EEF2, PSMA1, CRELD2, RPL29, SON, CHPT1, IDH2, WTAP, PSMB3, ATP5MC1, HSPD1, FLNA, MZT2A, PTP4A1, MZT2B, PDCD6, DBNL, RPL27A, SRP14, IFI6, TRA2A, FCER2, RPL7A, EEF1A1, UBE2J1, VAMP2, SPCS1, HNRNPR, NDUFS7, TUBB, FIS1, H2AC6, HNRNPA1, FRZB, ATP5F1C, LMAN1, LMAN2, GHITM, PMVK, ZNF706, SRRM1, CUTA, CXXC5, DDX21, RPS16, ATP5PF, PFDN5, ZNF791, DDX24, BTG2, TMEM205, TMEM256, CDK2AP2, WDR83OS, RPL21, RNPS1, ATP5PD, RPS26, SDF4, VCP, TMSB10, ADRM1, SFT2D1, PARK7, ALKBH7, DNAJC1, MCRIP2, CISD2, BBLN, UFC1, TMED2, IMP4, DDX5, CD79B, TMEM219, MT-ND5, SEC11C, CLEC2B, UBL3, MRPS31, TSC22D3, LTAP1, ARPC2, RSRC2, SYF2, DUT, RPS25, CALM2, ARID4B, DYNLL1, ATOX1, YWHAZ, MIEN1, H1-0, RPSA, PYCR1, FBL, MARCHF6, CHMP1B, PSMD8, KCNJ3, VPS37B, SELENOK, SELENOM, CHMP4A, PDIA6, DRAM2, AKAP9, STK4, COX6C, PCBP2, RPL32, SH3BGRL, EIF3K, ARF1, CTSS, CNBP, PTPN6, CITED2, RPS10, DCXR, BCAP31, RPS27L, SLC38A10, RUBCN, VPREB3, LAMP2, DUSP1, SUB1, CNPY2, LRPAP1, NDUFB10, CALM3, RABGAP1L, GYPC, MT-CYB, LRRK2, GLCCI1, C19orf53, LUC7L3, EWSR1, TMED10, ACTB, XRCC6, CYCS, CHCHD10, CDKN1B, TMEM230, HOMER3, DAD1, LY96, TMEM59, NDUFV1, CCT7, SCP2, EEF1D, RPL18A, MRPL57, HAX1, ZRANB2, RANBP1, TXNL4A, MPG, SUMO2, MLLT3, NDUFS8, PFN1, IER5, ARID5B, SAP18, SMC4, PRDX2, ACADVL, SEL1L3, CAPZA1, RPL26, ARHGDIB, MPHOSPH8, TOMM22, EID1, RHOA, NUCLEOLIN, FOXN3, C15orf61, BCKDK, KRTCAP2, ARHGDIA, MEF2C, AQP3, MDH2, TPT1, COX5A, RPL15, RPL35, HMGB1, PPP1R2, SRRM2, RPL41, RPS12, NUCB2, CORO1A, PRDX6, TMED4, DNAJB9, SNRPG, NDUFC1, NAA10, ETFB, TYMP, PLPP5, NDUFC2, MYL12B, TRIB1, PTMA, COBLL1, ERP29, UBE2E1, N4BP2L2, SRP9, UBE2L3, IFRD1, SNRPB, COPZ1, SEPTIN7, VPS51, ANKRD28, PPA1, BCL2, RBM39, FMC1, MPC2, NOP10, HMGN1, PIM2, POLR2I, TECR, MAGED2, RPL12, DRAP1, PPP1R7, SEMA4A, NAP1L1, GPX4, MYL6, POLR2J, LDHA, TMBIM6, OCIAD2, CCDC85B, VBP1, SF3B2, UQCC2, SEL1L, TTC3, CEBPB, PRKAR1A, CD47, GTF3A, BTF3, AKR1A1, HNRNPD, MRPL24, ALG5, PAPOLA, EIF5, ANXA7, RSL1D1, CMPK1, TIFA, RNF139, SCAND1, RPS6KB2, CYC1, SET, ATP5F1B, PAIP2B, SSNA1, MT-ND4, COMT, LAPTM4A, NDUFB2, RAB2A, YWHAB, SEPTIN1, CALR, CCL5, EIF1AX, PPP1R15A, RAB1A, ATF4, ARGLU1, NDUFB11, SLC38A5, RBMX, YBX3, SRSF10, LAGE3, HLA-DRA, PPDPF, FAM50A, MIF, SF1, ATP5F1A, SLC3A2, RPS27A, NFKBIA, TUFM, C1GALT1C1, SIVA1, KTN1, PELI1, SSU72, HDLBP, ATP5PB, AMD1, IFITM1, GLO1, DNAJB11, NR4A2, NOP53, ATP5MJ, NDNF, RPS6, LAPTM5, RPS4Y1, SDC1, SELENOH, UBC, RPL9, CD74, GPAA1, TCEA1, ATP5MC3, RPL22, ARL6IP4, ZBP1, DBI, PRELID1, UBXN4, ARPC1B, GNG5, ZFAND6, MMADHC, KDELR2, RPL19, TMBIM4, PSMB1, TMEM50A, CHD2, C12orf57, TMED9, HINT2, SERF2, TAPBPL, CSNK2B, MANF, TNFRSF17, PRDX4, PRDX1, HLA-B, RNF113A, SPINT2, DERL3, PCF11, OGA, ARMCX3, PSENEN, TMEM160, HSPB1, ISG20, C2orf76, YIPF3, PSMA2, ANAPC5, RPS19, POU2AF1, SRM, ICAM2, ARLN, DERL1, ZNF593, HMGN3, DUSP22, PABPC1, GSTP1, RASSF6, NAXE, TMEM107, PCNP, H3-3A, RPS8, RPLP1, SEC22B, CCND1, RBM8A, EIF3J, SRSF3, GPBP1, C1QBP, SBDS, MRPL52, PPIB, IRAG2, GNG7, ERLEC1, QTRT1, SLC44A1, RBX1, SNRPB2, COMMD3, CFL1, HSP90AB1, PRRC2C, HSPA8, TSPO, TOMM5, TBCA, BRI3, LSM8, CD37, JUNB, ATP5MK, IER3IP1, RPN1, FTH1, RPL37A, HSP90B1, AZGP1, HSP90AA1, NDUFAF3, TPD52, FKBP2, SND1, RPL38, SELENOF, PRR13, STOML2, MRPL55, TAPBP, RPL27, PQBP1, PAIP2, RNF187, PCMTD1, MAGT1, SPCS2, CD55, ERH, THOC2, MCTS1, PARP1, UPF3A, TOMM20, IGF1, RPS11, BHLHE41, RNF181, RNASEH2C, MZB1, HNRNPA2B1, ODC1, ADAR, STRBP, ATP5PO, MT-ND1, ATP5IF1, ATRAID, KDELR1, RPL10A, FAM174C, TUBA1B, SUMO1, MTPN, PRMT1, PDIA3, TMCO1, UNC93B1, NDUFA13, PYURF, DARS1, FXYD5, HP1BP3, NUDC, UXT, GDI2, RBM3, CD79A, GNAS, COX4I1, SELENOT, CCDC12, HNRNPH1, CD38, EVI2B, H2AZ1, ATP6V1G1, COX7C, SUMF2, SH3BGRL3, TXNIP, RPL24, ORMDL1, NMRK1, SURF4, STT3B, EMC4, SPCS3, COX7B, MICOS13, GSTK1, RPL13A, NAA38, NPM1, ANXA2, HLA-A, CFL2, TPI1, CHMP2A, YBX1, PHACTR1, CIRBP, RPL37, RPLP0, MRPS34, MT-CO1, DDIT3, COX7A2L, RPS29, ACTR3, DPM2, FCRLA, UFM1, METTL26, IRF2BP2, TRIR, SNU13, NDUFA3, MT-ND2, IDH3G, OAZ1, EIF4B, ZFP36L2, LSM5, ATP6V1F, ATP6V1E1, COX6B1, CALM1, RPL30, EIF1, SLC25A3, SARAF, BRK1, JTB, RPL23A, CYTIP, CTSD, BCLAF1, PRKCSH, RAB11FIP1, HCLS1, TMEM259, PNOC, RPS28, MESD, LY6E, MYDGF, MICOS10, JUND, GORASP2, EIF3G, CDC37, RGCC, CREG1, RPS19BP1, UQCRH, TMEM258, KRT10, COX5B, ARPC5, POLR2L, LAMTOR2, HNRNPU, ST13, HSD17B10, BRD2, MTDH, FOXO3, FGFR1OP2, PSMA4, CDC42, UQCRB, SERP1, SEC63, TUBA4A, SNRPD1, SAT1, LDHB, COPE, COX6A1, LGALS1, CSTB, H2AC20, REX1BD, LMNA, ARRDC3, UBE2I, ARF6, NDUFS6, ATF6B, F8A1, APH1A, FUS, MS4A1, SRSF5, NDUFB4, SIL1, RNASET2, HLA-E, TSPYL1, ALOX5AP, RPS4X, YWHAH, BANF1, CD44, RCN2, RER1, CBX3, UBB, H1-2, ADGRL2, HNRNPK, STIM2, TNFRSF13B, SKP1, ENSA, MT-CO3, EMC10, CCT3, RHEB, DDT, ELOB, RPL36, RTN4, SLC25A39, MORF4L2, FBXW7, OCIAD1, YWHAQ, TMEM165, NDUFAF8, RPS14, CRACR2B, TMX4, PPP1R14B, ATM, EVI2A, MAPK1IP1L, TALDO1, RPL8, ARHGAP4, RPS24, NDUFA1, LAMTOR1, INSR, RPS5, NDUFA11, UQCRFS1, TRABD, VPS29, PNISR, NDUFB7, CSDE1, RPS3A, EIF4G2, TMT1A, COX8A, H2AJ, PDE4B, SELENOS, NUCB1, EIF2S2, NANS, PAXX, TMEM14B, H2BC21, HERPUD1, BSG, JUN, UCP2, BMI1, SLIRP, RPS21, PPP1CC, UBE2G1, CAPZA2, TOR3A, WBP2, IFT57, TRMT112, RPL5, RAN, HMGN2, FAM89B, SDHC, SQSTM1, FDPS, EIF5B, YIF1A, RSL24D1, SNRPE, MRPL51, RPL31, SLC25A5, SNRPD2, PSMB7, LSAMP, ITGB7, STARD7, EIF3D, DPP7, HMGB2, RPL11, TMSB4X, DDX18, AURKAIP1, SNRPC, SOD1, BUD23, OTUD1, RPS15, RPL28, SNRPN, ANXA5, RHOB, DNAJC3, KLF6, EIF3F, SSR3, ROMO1, PMF1, MYL12A, RALGPS2, EIF3E, OXR1, NDUFB8, SORBS2, XBP1, TRA2B, ACTG1, VIM, TIMM13, RWDD1, LSM3, ZBTB38, ATP5F1E, DDX6, HM13, DPM3, TLE1, RPS18, MRPL33, STK17B, TMEM243, WDR45, EMP3, CCNL1, TP53INP1, RPN2, FOS, C11orf58, MT-ND4L, TMEM147, PSME1, COPS6, PDAP1, HNRNPM, ECH1, AUP1, UQCRQ, AKAP13, OSTC, KLF2, RPS27, PFDN2, GAPDH, SEC61A1, PNRC1, SYPL1, SF3B5, CD164, BST2, EZR, FKBP8, CD63, NACA, PHF6, ACADM, RPLP2, NPC2, PSMB4, DAZAP1, YWHAE, MRPL42, ZCCHC7, PDIA4, SSBP1, FCGR2B, ATP5MC2, IDS, SRSF9, CCNI, FAABTP, OS9, HSPE1, ATP6AP1, UQCR10, MORF4L1, RPL4, REEP5, TM7SF2, EPHA7, VAPA, NICOL1, TXN2, UQCR11, WDR74, DDOST, UBE2D2, MKRN1, TMA7, SEC62, TMEM167A, EPC1, COX17, PLP2, SRSF7, NENF, HNRNPA0, CANX, PPP1CA, ACP1, IFI16, EIF3M, MT-ND3, EAPP, TMX2, RPS15A, CAPN2, B4GALT3, LPAR6, MPST, SNRNP70, COX7A2, MYC, FOSB, CYBC1, TSTD1, EIF3I, MCL1, UBE2E3, TRAPPC6A, NDUFB9, RPS17, CD52
Column: BLOOD_BLD-2023-019758-mmc2.xlsx-RRMM6_T1-Unnamed_0
Caption: Supplemental Table 6

Paper: PMC10733835 (part 2 of 2)
